Paper: PMC10691474
Gene lists read by software from the paper's tables and supplementary files (Rummagene). Names were converted to human gene symbols, whatever the organism studied; row order is not kept.

Column: Supplemental_Material_r5.pdf-33-Unnamed_0
Genes (33): PLCD4, CDR2L, PWWP3B, MACC1, LRRC20, SLCO5A1, TFPI, PLXNA2, STAC, IQGAP2, ISOC1, ESPN, MFSD12, CRABP2, CLIC2, ZFHX2, MME, TMC6, RASSF8, GBP2, EDA2R, SH3BP5, TBKBP1, MCAM, SLC4A11, GSDMA, LCP1, MAP2, STEAP1, BCL11B, EIF4EBP1, FAM167A, FAM161A
